Paper: PMC11543538
Source: Rummagene, which extracts columns of genes from supplementary tables. Genes are given as human symbols even where the study used another organism, and not in the table's order.

Column: mmc1.docx-0-Antibody
Genes (10): GAPDH SQLE KRT5 KRT14 PARP1 JUN KRT7 KDM4A MAPK8 GABPA
